Gene lists read by software from the paper's tables and supplementary files (Rummagene). Names were converted to human gene symbols, whatever the organism studied; row order is not kept.

Genes (6): CRH CRHR1 CRHR2 FKBP5 NR3C1 NR3C2
Column: nihms-504559.nxml--Gene
Caption: **Tables 1**  HPA axis Genes AssessedCRHCRHR1CRHR2NR3C1(GR)NR3C2(MR)FKBP5

Paper: PMC4339288
